Source: Rummagene, which extracts columns of genes from supplementary tables. Genes are given as human symbols even where the study used another organism, and not in the table's order.

Genes (12): BCL2L1, BRCA2, ERBB4, FGFR1, GLDC, IL5RA, MCL1, MDM2, MDM4, PKM, STAT3, USP5
Column: v1.xml-Table_1-Gene_name

Paper: PMC6002934
